Paper: PMC11339942
Source: Rummagene, which extracts columns of genes from supplementary tables. Genes are given as human symbols even where the study used another organism, and not in the table's order.

Column: SC-015-D4SC02562H.nxml--Entry
Genes (5): ATP5PF, F2, F3, F7, F8
